Source: Rummagene, which extracts columns of genes from supplementary tables. Genes are given as human symbols even where the study used another organism, and not in the table's order.

Genes (5): PTPN11 NR3C2 CD209 TLR3 TLR4
Column: ijms-23-13911.pdf-7-Ligand_Receptor

Paper: PMC9698390
